Gene lists read by software from the paper's tables and supplementary files (Rummagene). Names were converted to human gene symbols, whatever the organism studied; row order is not kept.

Genes (7): ESR1 ESRRB FOXO1 HNF4A PPARA TAF7L TCF7L2
Column: jciinsight-10-181443-s073.xlsx-Fig_4E-Transcription_Factor

Genes (8): CEBPA CLOCK EGR1 ESR1 FOXO1 KLF1 PPARA PPARD
Column: jciinsight-10-181443-s073.xlsx-Fig_4F-Transcription_Factor

Genes (10): CEBPB CLOCK ELK3 MTF2 NFE2L2 PPARA PPARG RUNX2 SUZ12 TCF21
Column: jciinsight-10-181443-s073.xlsx-Fig_5E-Transcription_factor

Genes (12): CEBPA CEBPB CHD1 E2F1 EGR1 ESR1 ESRRB KLF1 MYC PPARA PPARG XRN2
Column: jciinsight-10-181443-s073.xlsx-Fig_5F-Transcription_factor

Genes (8): ESR1 ESRRB FOXA2 HNF4A NR1I2 PPARA TAF7L TEAD4
Column: jciinsight-10-181443-s073.xlsx-Fig_S8E-Transcription_factor

Genes (7): E2F1 EGR1 KLF1 NFE2L2 PPARA PPARG TAF7L
Column: jciinsight-10-181443-s073.xlsx-Fig_S8F-Transcription_factor

Paper: PMC11949063
